Source: Rummagene, which extracts columns of genes from supplementary tables. Genes are given as human symbols even where the study used another organism, and not in the table's order.

Genes (5): RAP1B RAP2A RAP2C RAP1A RAP2B
Column: DataSheet1.docx-0-Unnamed_0
Caption: Click here for additional data file

Paper: PMC8255377
